Gene lists read by software from the paper's tables and supplementary files (Rummagene). Names were converted to human gene symbols, whatever the organism studied; row order is not kept.

Genes (1486): A1CF A4GALT ABCA1 ABCA10 ABCA8 ABCA9 ABCB11 ABCB4 ABCB6 ABCB8 ABCC6 ABCC9 ABCG5 ABCG8 ABLIM3 ABO ABTB1 ACACB ACADM ACE ACHE ACOT11 ACOXL ACP1 ACP2 ACSL1 ACSL5 ACSM5 ACSS1 ACSS2 ACVR1C ACVR2B ADAM21 ADAMTS4 ADAR ADARB1 ADCK1 ADCK2 ADCY5 ADGRG7 ADGRL4 ADGRV1 ADH1C ADH4 ADH5 ADM ADRB1 AFF1 AFF3 AFP AGAP1 AGBL2 AGMAT AGPAT2 AGPAT5 AGRN AGXT AHSG AK1 AKNA AKR1A1 AKR1C3 AKR1C4 AKT1 ALDH18A1 ALDH1A2 ALDH1L2 ALG10 ALG10B ALMS1 AMIGO1 AMPD3 ANGPTL4 ANGPTL8 ANKDD1A ANKDD1B ANKH ANKRA2 ANKRD10 ANKRD28 ANKRD53 ANKRD55 ANLN ANO3 ANXA9 AP1G1 APIP APOA1 APOB APOBR APOC1 APOC3 APOC4 APOE APOH AQP9 ARFGAP2 ARFGEF2 ARG1 ARHGAP10 ARHGAP15 ARHGEF28 ARHGEF3 ARID1A ARID4A ARID5B ARK2N ARL14EP ARL15 ARMC2 ARNT ARPC1B ARRDC2 ASAP3 ASCC2 ASCC3 ASGR1 ASH1L ASIP ASTN2 ASXL2 ATMIN ATP1B2 ATP5PO ATP6V0A1 ATP6V1B1 ATP8B1 ATXN2 ATXN3 AUH AUTS2 AVL9 AXDND1 AXL AZIN1 B4GALNT4 B4GALT1 BAG3 BANP BAZ2A BBS4 BCAP29 BCAS3 BCAT2 BCL11A BCL2L11 BCL2L14 BCL9L BDNF BEND3 BEND7 BHMT BIRC6 BLK BLMH BMAL1 BMF BMP4 BMP5 BMPR2 BNC2 BOLA1 BPTF BRD3 BRI3 BRMS1 BROX BRWD1 BTD BUD13 C10orf62 C16orf96 C17orf58 C1S C1orf167 C20orf173 C2CD3 C4BPA C4orf36 C5orf34 C9 CABP7 CACNA1H CACNA2D1 CALCRL CAMKMT CAND1 CAPRIN2 CAPZA2 CASR CASZ1 CATSPERG CAVIN1 CBL CBR3 CBS CBY1 CCAR2 CCBE1 CCDC12 CCDC137 CCDC148 CCDC17 CCDC18 CCDC38 CCDC51 CCDC57 CCDC66 CCDC92 CCER2 CCND3 CCNF CCNT2 CCS CCSER1 CD19 CD248 CD300LF CD300LG CD33 CD44 CDA CDC14A CDC20 CDC42SE2 CDH13 CDK5RAP1 CDK8 CDKAL1 CDKL1 CDKN1A CDKN1B CDKN2C CEBPA CELSR2 CEMIP CENPP CENPW CEP120 CEP68 CEP70 CEP89 CERS2 CETP CFDP1 CFH CFL1 CFL2 CGNL1 CHAT CHD2 CHD9 CHGA CHLSN CHMP1A CHN2 CHST6 CHUK CIMIP6 CLEC4M CLPTM1 CLTCL1 CMIP CMTM6 CNOT12 CNPY3 CNTN2 COBLL1 COL18A1 COL21A1 COL4A2 COL7A1 COLEC11 COPB1 COPG1 COQ10B CORO1C COX16 COX19 CP CPD CPEB2 CPEB4 CPED1 CPNE1 CPNE4 CPS1 CPSF6 CPT1A CPT1B CR1 CRAT CREB3L1 CREB3L3 CRHR2 CRIP3 CRLF3 CRTAC1 CRY1 CSMD1 CSNK1G3 CSPG5 CSRNP1 CSTPP1 CTDSP1 CTNNA2 CTRB1 CTRB2 CTRL CTSB CTSF CTSS CTSW CUX2 CWF19L1 CYP19A1 CYP1A2 CYP26A1 CYP26C1 CYP27A1 CYP2A6 CYP2C19 CYP2W1 CYP4F2 DACH1 DAGLB DARS1 DBT DCAF4 DCAF5 DCDC2 DCUN1D5 DDB2 DDIT4 DDTL DDX1 DDX17 DDX28 DDX42 DDX56 DEGS1 DENND2D DEPDC5 DGAT2 DGKG DGKQ DHODH DHRS9 DHX38 DIRAS1 DLG1 DLG5 DLK1 DLST DMGDH DMRT2 DMRTA1 DMTN DMXL2 DNAH1 DNAH11 DNAH12 DNAI4 DNAJA3 DNAJC13 DNM3 DNMT3B DOC2A DOCK6 DOCK7 DOK2 DOK7 DPH6 DPP3 DPYD DRC3 DRD2 DRG2 DSTYK DUS4L DYNC1LI1 E2F3 EBF1 EBPL ECM1 EEF1AKMT2 EEFSEC EEPD1 EFCAB13 EFHD1 EHBP1 EIF2S2 EIF4E3 ELF1 ELL2 ELOVL6 EMB EMCN ENO1 ENTPD6 EPB41L5 ERBB2 ERBB3 ERBB4 ERLIN1 ESCO1 ESPL1 ETFA ETV5 EVI2A EVI2B EXD2 EXOC6 EYA2 EYA4 F12 F2 FADS2 FAF1 FAM114A2 FAM117A FAM117B FAM13A FAM177B FAM234A FAM47E FAM53B FANCA FARP2 FBRSL1 FBXL17 FBXL20 FBXO22 FBXO28 FBXO38 FBXO40 FBXO9 FCGR3B FCGRT FCHO2 FDFT1 FDXACB1 FFAR4 FGB FGD5 FGF21 FGF5 FGFR1 FIZ1 FLACC1 FLI1 FMO3 FNBP4 FNDC3A FNIP1 FOLH1 FOSL1 FOXA2 FOXN3 FOXO3 FOXP1 FOXP4 FPR3 FRK FRMD5 FRMPD1 FTO FURIN FUT2 FXYD5 FZD9 FZR1 G6PC2 GAB2 GAD2 GADD45G GADL1 GALNT16 GALNT2 GALNT4 GAPDHS GAS6 GATA4 GATB GATM GBE1 GCDH GCH1 GCK GCKR GFI1 GFI1B GGT1 GIGYF1 GIMAP7 GIPR GLDC GLIS3 GLMN GLP2R GLS GLS2 GLYCTK GMCL2 GNA12 GNAI1 GNAS GNB1 GNL3 GOLPH3L GOT2 GP6 GPAM GPCPD1 GPER1 GPIHBP1 GPR146 GPR180 GPR75-ASB3 GPRC5B GPRC6A GPSM1 GPT GRAMD1A GRB10 GRB2 GRIA1 GRK4 GSDMA GSDMB GSE1 GSK3B GSTA1 GSTA2 GSTT2B GSTT4 GTF2A1 GTF2H1 GTF2H3 GUSB GYPB H2AZ2 HABP4 HAPLN4 HAUS8 HAVCR1 HAX1 HBG2 HBP1 HBS1L HCAR2 HDGF HDLBP HELZ2 HERC1 HERC3 HERC4 HERPUD2 HES4 HGFAC HHEX HHIP HIBADH HIC1 HIVEP1 HK1 HKDC1 HLF HLX HM13 HMGA2 HMGCR HMGN1 HNF1A HNF1B HNRNPUL1 HOGA1 HOMEZ HORMAD1 HOXA13 HOXC4 HOXC6 HOXD10 HP HP1BP3 HPN HPR HPX HRG HSD17B12 HSD17B13 HSD17B4 HSD3B7 HSP90AA1 HSPA4 HSPA4L HSPA6 HSPB2 HSPB9 HTR4 HYOU1 ID1 IDH2 IFT38 IGF1 IGF1R IGF2BP2 IGF2R IGFBP7 IHO1 IKBKE IKZF1 IL1RN IL33R IL6R IMPA2 INHBC INHBE INKA2 INO80 INPP4B INPP5A INPP5E INS-IGF2 INSIG2 INSR IP6K2 IQCB1 IQGAP1 IQGAP2 IRAG1 IRF4 IRF5 ITCH ITGAM ITGB3 ITGB6 ITIH3 ITIH4 ITPR1 ITPR2 JADE2 JAZF1 JMJD1C JMJD7-PLA2G4B JMY JOSD1 KALRN KANK2 KCNB2 KCNK17 KCNK5 KCNQ1 KCNU1 KDELR3 KDF1 KDM2B KDM4B KIAA1614 KIF20B KIF27 KIF9 KIT KLB KLF14 KLHDC7A KLHL42 KLHL8 KMT5A KPNA2 KRAS L3MBTL1 L3MBTL3 LAG3 LAMB2 LARP1B LARP4B LCA5L LCORL LCT LDHA LDLR LDLRAD4 LEPR LETM1 LGR6 LHCGR LHX3 LILRA3 LIMA1 LIN54 LIPA LIPC LIPG LMAN1L LMAN2 LMF1 LMO1 LONRF2 LPA LPAR5 LPIN2 LPL LRBA LRCH4 LRP2 LRP4 LRRC25 LRRC55 LRRFIP2 LRRTM4 LUC7L2 LY6H LY75-CD302 LYZ MACF1 MADD MAFF MAML3 MANEA MAP1A MAP1LC3A MAP2K2 MAP2K7 MAP3K5 MAP4K3 MAP4K5 MAPK12 MAPK3 MAPKAP1 MARCHF3 MARCHF8 MARK3 MAST3 MBNL1 MCC MCM7 MCUB ME1 MECOM MED27 MED4 MED9 MEGF9 MET MFHAS1 MGA MGAT5 MGMT MGRN1 MIA2 MIA3 MICAL3 MIDEAS MINDY1 MIPOL1 MKRN2 MLLT10 MLX MLXIP MLXIPL MMS22L MOK MON2 MPC1 MPPED2 MRAS MRC1 MRTFA MS4A14 MS4A7 MST1R MTA3 MTARC1 MTCH2 MTMR3 MTTP MTX1 MUC1 MYBPC3 MYBPHL MYEOV MYH7B MYLIP MYO15A MYO1A MYO1H MYORG MYPN MYRF N4BP2L1 NADK NADK2 NAGS NAT2 NBEAL2 NCAPG NCOA2 NCOA3 NCOR1 NCR3LG1 NDUFAF2 NEB NEGR1 NEIL2 NEO1 NEXN NF1 NFAT5 NFATC1 NFATC3 NFE2L1 NFIA NFU1 NID2 NIM1K NINJ1 NIP7 NIPAL1 NISCH NLGN1 NLRP3 NME7 NOCT NOL4 NOLC1 NOP14 NOP2 NOP58 NOSTRIN NPC1 NPC1L1 NPEPPS NPHS1 NPIPB8 NR0B2 NR1H3 NR1I2 NR1I3 NR3C1 NR5A2 NRBF2 NRG1 NRIP1 NRN1L NRP1 NRXN1 NSD1 NSMCE2 NT5DC2 NTAN1 NTHL1 NUCKS1 NUP133 NUP210L NVL NYNRIN OBSCN OGA OGDH OIT3 OR10V1 OR4C16 OR4X2 OR5B2 OR5D13 OR5W2 ORC4 ORM1 OSGIN1 OTUD1 OVOL1 PABPC4 PAH PAIP2B PAK2 PALM3 PAQR6 PAQR9 PARP10 PARP14 PAX8 PBX3 PCCB PCDH17 PCDHGA8 PCDHGC5 PCIF1 PCK1 PCNX1 PCNX3 PCSK1 PCSK6 PCSK9 PDE1A PDE1C PDE3A PDE4C PDGFC PDK1 PDK2 PDK4 PDPR PDS5B PDX1 PDXDC1 PELI2 PELO PEMT PEPD PER1 PERM1 PEX14 PEX6 PFKFB3 PFKL PFKP PGM2L1 PGS1 PHACTR1 PHACTR4 PHC1 PHC2 PHETA1 PHF11 PHF13 PHGDH PHIP PHKB PHTF2 PIAS1 PIAS4 PID1 PIEZO1 PIGL PIK3IP1 PIK3R3 PIM3 PINX1 PIP4K2B PIP5K1B PITX3 PKD1 PKDREJ PKN3 PLA2G6 PLA2R1 PLCB1 PLCE1 PLCG1 PLEC PLEKHM1 PLEKHM2 PLIN4 PLPPR3 PLRG1 PLTP PLXND1 PMF1-BGLAP PMFBP1 PMPCA PNLIPRP2 PNPLA2 PNPLA3 PNPLA7 PNPO POLR2A POLR2D POM121C PON1 PON2 POP7 POR POU2AF1 PPA1 PPARA PPARG PPCDC PPDPFL PPFIA2 PPM1J PPP1R3A PPP2R1B PPP2R3A PPP2R5A PPP3R1 PPP4R4 PPP5C PRDM16 PRELID1 PRICKLE4 PRKAB1 PRKAG2 PRKN PRMT6 PRODH PROS1 PRR5L PRRC2C PSCA PSMG1 PTH1R PTK2 PTMA PTPMT1 PTPN3 PTPRR PTRH2 PTTG1IP PURG PXK QRICH2 QSER1 QSOX2 R3HDM2 RAB11B RAB3GAP1 RAB5B RABGAP1L RAC1 RAI1 RAPGEFL1 RAPSN RARB RASA2 RASA3 RASGRP2 RASIP1 RBFOX1 RBKS RBM5 RBMS1 RBMS2 RBPJ RBPMS RC3H1 RCC1L RCN3 RCOR1 REG4 RELA RER1 RERG REV3L RFLNA RFX4 RFX6 RGL1 RGS12 RGS14 RGS17 RHCE RHD RHOBTB2 RIC8A RIC8B RIN3 RIT2 RMC1 RMDN1 RMI1 RNASE7 RNF123 RNF144A RNF144B RNF145 RNF150 RNF168 RNF185 RNF19B RNF212B RNF215 RNF41 RNLS RORA RORC RP1L1 RPAIN RPS6KB1 RPS6KL1 RRAGD RRAS2 RRBP1 RREB1 RRN3 RSPO3 RSRP1 RTEL1 S1PR2 SAA4 SAAL1 SACS SALL1 SAMD4A SAPCD2 SARM1 SASS6 SAT2 SBF2 SBNO1 SBNO2 SCAF1 SCAF11 SCAF4 SCAMP2 SCAMP5 SCARB1 SDCCAG8 SDF2L1 SEC14L4 SEC16A SEC16B SEC24B SELENOI SEMA3C SEMA6D SENP2 SENP7 SERPINA1 SERTAD2 SESN2 SETD2 SF3A1 SFXN1 SFXN2 SGCG SGK1 SGMS1 SGTA SH2B3 SH3YL1 SHISA4 SHLD1 SHROOM3 SIGIRR SIGLEC1 SIK3 SIRPA SLC12A2 SLC12A8 SLC15A2 SLC16A10 SLC16A3 SLC16A9 SLC17A8 SLC19A1 SLC19A2 SLC19A3 SLC1A4 SLC22A1 SLC22A2 SLC22A3 SLC22A4 SLC22A5 SLC22A7 SLC24A3 SLC25A12 SLC25A19 SLC25A47 SLC27A5 SLC2A2 SLC30A8 SLC34A1 SLC36A2 SLC37A4 SLC38A4 SLC39A8 SLC43A1 SLC43A2 SLC43A3 SLC45A3 SLC46A1 SLC47A1 SLC5A1 SLC67A1 SLC6A13 SLC7A11 SLC7A2 SLC7A5 SLC7A6 SLC9A4 SLC9B1 SLCO1B1 SMAD1 SMAD3 SMAD7 SMARCAD1 SMC4 SMCR8 SMG5 SMIM14 SMIM7 SMPD3 SND1 SNN SNX11 SNX13 SNX17 SNX8 SOAT2 SORT1 SOST SOX5 SOX6 SOX7 SP1 SP3 SP4 SP5 SP8 SPATA20 SPC24 SPEG SPON1 SPPL2C SPRING1 SPRN SPRYD4 SPTY2D1 SPX SRP14 SSC4D SSH2 ST3GAL4 ST8SIA3 STAB1 STAC3 STAG1 STAP2 STARD10 STARD3 STAT1 STC1 STMN3 STON2 STRN STYXL1 SUCLA2 SUCLG2 SUFU SULF2 SUN2 SVEP1 SWAP70 TAF12 TAF4 TAFA2 TAL1 TAOK2 TASOR TBC1D13 TBC1D2B TBC1D4 TBL2 TBX10 TBX15 TCEA2 TCEA3 TCF12 TCF20 TCF4 TCF7L2 TCIRG1 TDRD15 TECPR1 TEDDM1 TENT5C TERT TESC TESK2 TET2 TF TFEB TFPI TFR2 TGDS TGOLN2 TH THADA THAP9 THBS3 THRAP3 THRB TIMD4 TLCD2 TM4SF19 TM4SF5 TM6SF2 TMC4 TMCC2 TMED4 TMED5 TMEM101 TMEM106B TMEM11 TMEM116 TMEM121 TMEM131L TMEM147 TMEM151A TMEM163 TMEM165 TMEM176B TMEM233 TMEM25 TMEM258 TMEM263 TMEM52 TMEM70 TMIGD1 TMPRSS11E TMPRSS6 TNFAIP8 TNFRSF13B TNFRSF6B TNFSF10 TNFSF12-TNFSF13 TNFSF13 TNFSF13B TNK2 TNKS2 TNRC6A TNRC6B TOM1L2 TOMM40 TOMM40L TOP3A TP53 TP53INP2 TPK1 TPM1 TPPP TPX2 TRAF3 TRAFD1 TRANK1 TRHR TRIM2 TRIM46 TRIM5 TRIM58 TRIM6-TRIM34 TRIM7 TRIP6 TRIT1 TRMT10A TRMT10B TRPC4AP TRPS1 TSC22D2 TSEN2 TSPAN9 TTC19 TTC28 TTC39B TTLL4 TTN TUBD1 TXNDC11 TXNL4B UAP1L1 UBA7 UBALD2 UBASH3B UBE2D3 UBE2K UBE2L3 UBE2L5 UBE3B UBE3C UBE4A UBXN2B UBXN7 UFSP1 UGT1A10 UGT1A4 UGT1A6 UGT2B17 UGT3A1 UHRF1 UMOD UNC13D UNCX UQCC1 USO1 USP1 USP15 USP24 USP3 USP34 USP35 USP38 USP50 UVRAG VCAN VEGFA VEGFB VKORC1 VKORC1L1 VLDLR VMA12 VMP1 VPS11 VPS53 VTN WARS1 WBP2 WBP2NL WDHD1 WDPCP WDR25 WDR33 WDR72 WDR73 WDR81 WDR87 WDR90 WFDC9 WHAMM WHRN WIPI1 WNT2 WRN WSB1 WSCD2 XKR6 XKR9 XPO1 XPO6 XRCC3 XRN1 YDJC YEATS4 YIPF4 YKT6 YLPM1 YOD1 YWHAB YY1 ZAN ZBTB38 ZBTB46 ZBTB7A ZC3H12C ZC3H4 ZC3HC1 ZCCHC2 ZCCHC4 ZDHHC18 ZDHHC5 ZFAND2A ZFAT ZFHX3 ZFP30 ZFP36L1 ZFP36L2 ZFPM1 ZFPM2 ZGPAT ZHX3 ZKSCAN5 ZMIZ1 ZMIZ2 ZNF142 ZNF19 ZNF219 ZNF366 ZNF408 ZNF436 ZNF512B ZNF554 ZNF571 ZNF579 ZNF641 ZNF646 ZNF652 ZNF713 ZNF789 ZNF839 ZNF865 ZNHIT3 ZNRF3 ZPR1 ZRANB2 ZSCAN18 ZSWIM7
Column: 41588_2025_2355_MOESM4_ESM.xlsx-ST2-Unnamed_53

Genes (2009): A1CF A4GALT AAK1 ABCA1 ABCA10 ABCA6 ABCA8 ABCB10 ABCB11 ABCB4 ABCB6 ABCB8 ABCC6 ABCC8 ABCG4 ABCG5 ABCG8 ABHD15 ABHD18 ABHD3 ABLIM3 ABO ABTB1 ACAD11 ACADM ACE ACMSD ACOT11 ACOXL ACP1 ACP2 ACSL1 ACSL5 ACSL6 ACSM2A ACSS1 ACSS2 ACVR1C ADAM10 ADAM15 ADAR ADARB1 ADCK1 ADCY5 ADGRF3 ADGRL4 ADGRV1 ADH1B ADH1C ADH4 ADH5 ADH7 ADM ADO ADRB1 AFF1 AFF3 AFP AGAP1 AGAP3 AGBL2 AGMAT AGPAT2 AGPAT3 AGPAT5 AGRN AGXT AHCY AHSG AKNA AKR1A1 AKR1C3 AKR1C4 AKT1 ALB ALDH1A2 ALDH1L1 ALG9 ALKAL2 ALMS1 ALPK2 AMBRA1 AMIGO1 AMIGO2 AMPD3 AMZ1 ANAPC1 ANAPC4 ANGPTL3 ANGPTL4 ANGPTL8 ANKH ANKRD10 ANKRD11 ANKRD13B ANKRD28 ANKRD54 ANKRD55 ANO3 ANXA11 ANXA4 ANXA9 AOC1 AP1G1 AP5B1 APIP APOA1 APOA2 APOA4 APOA5 APOB APOC1 APOC3 APOC4 APOE APOH APOL6 APOLD1 AQP10 AQP9 ARCN1 ARFGAP2 ARG1 ARG2 ARHGAP1 ARHGAP10 ARHGAP15 ARHGAP39 ARHGEF18 ARHGEF28 ARHGEF3 ARHGEF40 ARID1A ARID2 ARID4A ARID5B ARIH2 ARK2N ARL14EP ARL15 ARMC2 ARMH3 ARNT ARPC1A ARPC1B ARPC2 ARRDC2 ASAP3 ASCC2 ASGR1 ASGR2 ASH1L ASIP ASPG ASPSCR1 ASTN2 ASXL1 ASXL2 ASXL3 ATG16L2 ATG2A ATG4B ATP1B1 ATP1B2 ATP4A ATP5MF-PTCD1 ATP6V0A1 ATP6V0D1 ATP6V1B1 ATP8B1 ATXN2 AUH AUNIP AUTS2 AXL AZIN1 B4GALNT4 BACE1 BAD BAG3 BAIAP2L1 BANP BAP1 BAZ2A BBS1 BCAP29 BCAS3 BCAS4 BCAT1 BCAT2 BCL11A BCL2 BCL2L1 BCL2L11 BCL2L13 BCL2L14 BCL7A BCL7B BCL9L BDNF BEND3 BEND7 BHMT2 BICRAL BIN3 BIRC6 BLK BLMH BLOC1S2 BMAL1 BMF BMP7 BMP8A BMPR2 BNC2 BNIPL BPTF BRAP BRCA2 BRD3 BRMS1 BRWD1 BTAF1 BTD BTNL9 BUD13 C12orf43 C16orf96 C1S C20orf173 C4BPA C4orf17 C4orf36 C5orf34 C8orf74 C9 CAB39L CABCOCO1 CABP7 CACNA1G CACNA1H CACNA1S CACNA2D1 CADM2 CADPS CALCRL CALR CAMK2B CAMKMT CAMKV CAND2 CAPN1 CAPN3 CAPZA2 CARMIL2 CARMIL3 CASP8 CASR CASTOR2 CASZ1 CATSPER1 CATSPERT CAVIN1 CBFA2T2 CBFA2T3 CBL CBS CBY1 CCBE1 CCDC12 CCDC137 CCDC148 CCDC18 CCDC200 CCDC33 CCDC57 CCDC92 CCDC97 CCN4 CCND2 CCND3 CCSER1 CD163 CD163L1 CD248 CD300LF CD300LG CD33 CD44 CD68 CDA CDC14A CDC20 CDC42SE2 CDH13 CDHR4 CDK6 CDKAL1 CDKL2 CDPF1 CEBPA CELF1 CELSR2 CEMIP CENPP CENPW CEP112 CEP164 CEP68 CEP89 CERS2 CERT1 CETP CFAP251 CFAP65 CFAP74 CFH CFHR1 CFHR2 CFL2 CFTR CHAT CHD2 CHD4 CHD9 CHKA CHKB CHLSN CHN2 CHRNA4 CHST10 CHUK CIBAR2 CILP CIMAP1A CIMIP6 CISD2 CIT CKAP5 CKB CKMT2 CLCN6 CLEC18A CLEC18C CLEC4M CLPTM1 CLPX CLTCL1 CMIP CMTM6 CMTM7 CNIH4 CNOT12 CNOT9 CNPY2 CNPY3 COASY COBLL1 COG5 COL18A1 COL4A2 COL7A1 COLEC11 COPS4 COPZ2 COQ10A CORO1C CORO7-PAM16 COX16 COX19 COX7A2L CP CPD CPEB2 CPEB3 CPEB4 CPED1 CPNE1 CPNE4 CPS1 CPSF6 CPT1A CR1 CRAT CREB1 CREB3L3 CRHR2 CRTAC1 CRTC1 CRY1 CS CSE1L CSF1 CSF3 CSK CSNK1G3 CSRNP1 CSTPP1 CTDSP1 CTNNA2 CTRB1 CTRB2 CTSB CTSF CTSS CUX1 CUX2 CYP11B2 CYP19A1 CYP1A2 CYP24A1 CYP26A1 CYP26C1 CYP27A1 CYP2A6 CYP2C9 CYP2W1 CYP3A5 CYP3A7 CYP4F2 CYP7A1 CYTH1 DAB2 DACH1 DAG1 DAGLB DALRD3 DAND5 DARS1 DBT DCAF12 DCAF16 DCDC2 DCHS2 DCPS DCST2 DCUN1D5 DDB2 DDTL DDX17 DDX19A DDX19B DDX56 DEFB136 DENND2D DEPDC5 DGAT2 DGKB DGKG DGKQ DGKZ DHRS9 DHX38 DIAPH1 DIP2B DIPK1A DIXDC1 DLD DLG1 DLG4 DLG5 DLK1 DLST DMC1 DMGDH DMRT2 DMTN DNAAF10 DNAH1 DNAH10 DNAH11 DNAI4 DNAJA3 DNAJB4 DNAJB8 DNAJC1 DNAJC12 DNAJC13 DNAJC8 DNM3 DNMT3B DOC2A DOCK6 DOCK7 DOK2 DOK7 DOP1B DPEP1 DPEP2 DPEP3 DPH6 DPP3 DPY19L3 DPYD DR1 DRC1 DRC3 DRD2 DRG1 DSTYK DUS2 DUS4L DYM DYNLT2B E2F2 E2F3 EBF1 ECM2 EDEM2 EEF1AKMT2 EEPD1 EFEMP2 EFHD1 EFNB3 EIF2AK4 EIF4A1 EIF4E EIF4G3 EIF5A2 ELL ELL2 ELOC ELOVL3 ELOVL6 EMCN ENG ENO1 ENTPD1 ENTPD6 ENTR1 EPB41L5 ERBB2 ERBB3 ERBB4 ERGIC3 ERLIN1 ESPL1 ESR1 ESS2 ESYT3 ETV5 EVI5 EVI5L EXOC3L2 EXOC3L4 EXOC6 EXTL1 EYA2 EYA4 F12 F2 F2R FADS1 FADS2 FAF1 FAM111B FAM114A2 FAM117A FAM117B FAM13A FAM167A FAM177B FAM227A FAM227B FAM234A FAM47E FAM53B FANCA FARP2 FARSA FBLN7 FBRSL1 FBXL16 FBXL17 FBXL20 FBXL22 FBXO24 FBXO42 FBXO9 FCF1 FCGR2B FCGR2C FCGRT FCSK FDFT1 FFAR4 FGB FGD5 FGF21 FGFR1 FHIP2B FIBP FIZ1 FKBP4 FLACC1 FLI1 FLII FLT3 FMO3 FNBP4 FNDC3A FOLH1 FOSL1 FOXA2 FOXN3 FOXN4 FOXO3 FOXP1 FOXP4 FPR3 FREM3 FRK FRMD5 FRMD8 FRMPD1 FSD2 FSHB FTO FUCA1 FUT1 FUT2 FXR2 FXYD1 FXYD5 FZR1 GAB2 GABARAP GADD45G GAL3ST3 GALK1 GALNT16 GALNT2 GALR1 GANC GAPDHS GAS6 GATA4 GATAD2A GATM GBE1 GBF1 GCDH GCK GCKR GCM1 GCNT2 GCSH GDPD3 GFI1B GGA1 GGA3 GGNBP2 GGT1 GID4 GIGYF1 GIGYF2 GIMAP7 GIPR GJC1 GKAP1 GLDC GLI1 GLIS3 GLMP GLP1R GLP2R GLS GLS2 GLTPD2 GLUD1 GLYAT GLYCTK GMCL2 GNAI1 GNAS GNAT2 GNB1 GNG12 GNMT GOLGB1 GOLPH3L GOLT1B GON4L GOSR2 GOT2 GP6 GPAM GPATCH3 GPBP1L1 GPC2 GPCPD1 GPER1 GPHRA GPIHBP1 GPR146 GPR180 GPR27 GPR75-ASB3 GPSM1 GPT GRAMD1A GRB10 GRB2 GRIA1 GRK4 GRK5 GRK6 GSDMA GSDMB GSDME GSTA1 GSTA2 GSTA5 GSTM1 GSTT2B GTF2A1 GTF2H1 GTF2I GTF2IRD1 GTF3C2 GTPBP1 GUSB GYS2 H2AZ2 H2BC18 H3C13 HABP4 HAL HAPLN4 HAT1 HAVCR1 HAX1 HBG2 HBP1 HBS1L HCAR1 HCAR2 HCAR3 HDAC5 HDAC7 HDDC3 HDGF HDGFL2 HDHD5 HDLBP HEATR4 HECTD4 HELZ HELZ2 HEPACAM2 HERC1 HES4 HEXIM2 HEYL HGFAC HHIP HIBADH HIC1 HIF1AN HIVEP1 HK1 HKDC1 HLF HLTF HLX HM13 HMBS HMCES HMGA2 HMGCR HMGN1 HNF1A HNF1B HNF4A HNRNPK HNRNPUL1 HOGA1 HOMEZ HORMAD2 HOXA13 HOXC4 HOXC6 HOXD11 HOXD8 HP HPD HPN HPR HPS5 HPX HRG HS6ST1 HSD17B1 HSD17B12 HSD17B13 HSD17B14 HSD17B4 HSPA4 HSPA6 HSPB6 HSPD1 HTR4 HYOU1 IDUA IFFO1 IFI30 IFT38 IFT46 IFT80 IGF1R IGF2 IGF2BP2 IGF2R IGFBP7 IGHMBP2 IKBKE IKZF1 IKZF2 IKZF3 IKZF4 IL1RN IL33R IL6R IMPA2 IMPG2 INHBC INHBE INO80 INO80E INPP4B INPP5A INPP5E INS-IGF2 INSIG2 INSR IP6K2 IPO9 IQCB1 IQGAP2 IRAG1 IRAK1BP1 IRF2BP1 IRF5 ISYNA1 ITCH ITGA1 ITGA10 ITGAM ITGB3 ITGB6 ITIH3 ITIH4 ITIH5 ITPK1 ITPR1 ITPR2 IZUMO1 JADE2 JARID2 JAZF1 JMJD1C JMY JOSD1 KALRN KANK2 KANSL1 KAT2A KAT7 KAT8 KBTBD13 KCNC4 KCND3 KCNH2 KCNK16 KCNK17 KCNK3 KCNQ1 KCNT2 KCTD10 KDELR3 KDF1 KDM2B KDM4B KDM5A KGD4 KIAA1614 KIF27 KIF3B KIRREL3 KIT KLB KLF14 KLHDC7A KLHL21 KLHL27 KLHL42 KLRG2 KMT2A KMT5A KNG1 KNL1 KPNA3 KPNB1 KRAS L3MBTL3 LAG3 LAMA3 LAMA5 LAMC1 LANCL1 LARP1B LARP4B LAYN LCAT LCORL LCT LDB1 LDHA LDHB LDLR LEPR LETM1 LGI4 LGR6 LHCGR LHX3 LILRA3 LILRA5 LILRB5 LIMK2 LIN54 LIPA LIPC LIPG LLGL1 LMAN1L LMF1 LMO1 LMOD1 LPA LPAR5 LPIN2 LPL LRP2 LRP4 LRPPRC LRRC25 LRRC36 LRRC37A LRRC39 LRRC55 LRRC8E LRRFIP2 LRRN2 LRRTM4 LSM12 LTA4H LTBP3 LTBR LY75-CD302 LY96 LYZ M6PR MACF1 MACO1 MADD MAFB MAFF MAML3 MAMSTR MAN1B1 MANEA MAP1A MAP1LC3A MAP2K2 MAP2K4 MAP2K7 MAP3K1 MAP3K10 MAP3K12 MAP3K3 MAP3K5 MAP4K5 MAPKAP1 MAPKBP1 MAPT MARK1 MAST3 MAU2 MBNL1 MBOAT7 MC4R MCC MCL1 MCM2 MCM6 MCUB ME1 MECOM MED1 MED23 MED24 MED27 MED4 MED9 MEGF9 MEPCE MERTK MET METAP1 MFSD2A MGA MGAT5 MGMT MGRN1 MIA2 MIA3 MICAL3 MIDEAS MIER1 MIF4GD MIPEP MIPOL1 MKRN2 MLF2 MLLT10 MLX MLXIP MLXIPL MMAB MOGAT2 MOK MON1A MON2 MORN1 MPC1 MPDU1 MPHOSPH9 MPI MPP3 MPP4 MPPED2 MPV17L2 MRAS MRC1 MRPS7 MRTFA MS4A4E MS4A7 MSL1 MSL2 MSR1 MSRA MST1R MTA3 MTCH2 MTF2 MTHFR MTMR3 MTNR1B MTRFR MTTP MTX1 MUS81 MVK MXD3 MYBPC3 MYCL MYLIP MYO15A MYO1C MYO1H MYO9B MYOF MYPN MYPOP MYRF N4BP2L1 NADK NADK2 NAGA NAGLU NAT2 NBEAL1 NBEAL2 NCAN NCOA2 NCOA3 NCOA5 NCOR1 NCOR2 NDRG2 NDUFAF1 NDUFAF2 NEB NECTIN2 NEIL2 NEMP1 NEO1 NEURL4 NF1 NFAT5 NFATC1 NFATC3 NFE2L1 NFE2L2 NFIA NFKB1 NIBAN1 NID2 NINJ1 NIPAL1 NIPBL NIPSNAP2 NISCH NLGN1 NLRC5 NLRP3 NME7 NNT NOCT NOD1 NOL4 NOLC1 NOP2 NOSTRIN NOTCH1 NOTCH2 NPC1 NPC1L1 NPEPPS NPHS1 NPHS2 NPIPB8 NPPA NPR1 NQO1 NR0B2 NR1H3 NR1H4 NR1I2 NR1I3 NR3C1 NR5A2 NRBF2 NRG1 NRG4 NRIP1 NRL NRP1 NRXN1 NRXN3 NSD1 NSMCE2 NSMF NT5C NT5DC1 NTAN1 NUCB2 NUCKS1 NUDC NUP160 NUP37 NYNRIN OBSCN OGDH OPRL1 OR2AE1 OR2W3 OR5L1 OR8U3 OR9G1 ORM1 OSBPL11 OSGIN1 OTUD7B OTULIN OVOL1 OXCT1 P2RY2 PABPC1L PABPC4 PACC1 PACS1 PAFAH1B2 PAH PAK2 PALM3 PAPLN PAQR6 PAQR9 PARP10 PATJ PATZ1 PBRM1 PBX3 PBX4 PCCB PCDH17 PCDHGB7 PCDHGC5 PCIF1 PCK1 PCK2 PCNX1 PCSK1 PCSK6 PCSK7 PCSK9 PCYT1A PDCD7 PDCL2 PDE1A PDE1C PDE3A PDE3B PDE4C PDE7A PDGFC PDHB PDHX PDILT PDK2 PDK4 PDLIM4 PDPR PDS5B PDX1 PDXDC1 PELI2 PELI3 PELO PEMT PEPD PERM1 PEX10 PEX14 PEX2 PEX6 PFKFB2 PFKFB3 PFKFB4 PFKL PFKM PFKP PGA3 PGAP3 PGC PGM2L1 PGS1 PHACTR1 PHACTR4 PHC2 PHF11 PHF13 PHF20 PHF23 PHF7 PHGDH PHKB PHKG2 PHLDB1 PHTF2 PIAS1 PIAS4 PID1 PIEZO1 PIGU PIGV PIK3C2A PIK3R3 PILRA PIM3 PINX1 PIP4K2B PIP5K1B PITPNC1 PITPNM2 PITX3 PKD1 PKD1L2 PKD2L1 PKHD1 PKLR PKN3 PLA2G12A PLA2G12B PLA2G6 PLA2R1 PLAG1 PLAUR PLCB1 PLCB3 PLCD3 PLCD4 PLCE1 PLCG1 PLEC PLEKHG4 PLEKHG7 PLEKHH3 PLEKHM2 PLG PLIN4 PLTP PLXND1 PMF1-BGLAP PMFBP1 PNKD PNKP PNLIPRP2 PNMT PNPLA2 PNPLA3 PNPLA7 POC1A POC1B POC5 PODXL2 POLK POLR2D POLR3H POM121C PON1 PON2 PON3 POP7 POR PPARA PPARG PPCDC PPDPFL PPFIA2 PPIF PPM1J PPM1K PPP1R3A PPP1R3B PPP2R1B PPP2R3A PPP4R4 PPP5C PPP6R2 PPRC1 PPTC7 PRDM16 PRELID1 PRKAG2 PRKAG3 PRKAR2B PRKCA PRKCE PRKCZ PRKN PRMT7 PRODH PROX2 PRPSAP2 PRR12 PRR35 PRR5L PRRC2C PRRG2 PRUNE1 PSCA PSD PSD4 PSEN1 PSKH1 PSMA1 PSMA3 PSMA5 PSMB10 PSMC3 PSMC3IP PSMD8 PSMG1 PSPH PTBP1 PTGER3 PTGR2 PTK2 PTMA PTMS PTPA PTPN23 PTPN3 PTPRJ PTPRN PTPRR PTTG1IP PUM2 PURG PXK PXMP4 PYGB PYGM PYY QNG1 QPCTL QRICH2 QSER1 QSOX2 R3HDM1 R3HDM2 RAB11B RAB11FIP4 RAB27A RAB31 RABEP2 RABGAP1L RAC1 RAF1 RAI1 RANBP10 RANBP3L RAPGEF3 RAPSN RARB RASA2 RASA3 RASGRP2 RASIP1 RAVER1 RAVER2 RBBP5 RBFOX1 RBM45 RBM47 RBM5 RBM6 RBM8A RBMS1 RBMS2 RBPJ RBPMS RCL1 RCN3 REEP3 RELA RELB RER1 RERG RETREG3 RFLNA RFX4 RFX6 RGL1 RGS12 RGS14 RGS17 RHCE RHOA RHOBTB2 RIC8B RILPL2 RIN3 RMC1 RMDN3 RMI1 RNASE7 RNF115 RNF141 RNF144A RNF144B RNF145 RNF150 RNF157 RNF185 RNF212B RNF215 RNF223 RNF34 RNF41 RNFT2 RNLS RORA RORC RPA2 RPAIN RPF2 RPN1 RPP25 RPS11 RPS26 RPS6KA1 RPS6KL1 RRAGD RRAS2 RRBP1 RREB1 RRN3 RSPH6A RSPO3 RSRP1 RTEL1 RTKN2 RUNX1 RUNX3 S1PR2 SAAL1 SACK1F SACS SAE1 SALL1 SAMD4A SARM1 SART1 SASS6 SAT2 SBF2 SBNO1 SBNO2 SCAF4 SCAP SCARB1 SDCCAG8 SDF2L1 SEC14L2 SEC14L3 SEC14L4 SEC14L6 SEC16A SEC16B SEC31B SELENOI SEMA3G SEMA6D SENP1 SENP2 SERGEF SERPINA1 SERPINA5 SERPINA6 SERPINF2 SERTAD2 SESN1 SESN2 SETD2 SETDB1 SF3B2 SFI1 SFN SFXN1 SGCD SGCG SGK1 SGK2 SGMS1 SGTA SH2B3 SH3YL1 SHBG SHC1 SHLD1 SHLD2 SHMT1 SHROOM3 SIGIRR SIGLEC1 SIK2 SIK3 SIPA1 SIPA1L3 SIRPA SIX3 SKAP1 SKI SLC12A2 SLC12A4 SLC12A8 SLC13A3 SLC13A5 SLC16A10 SLC16A3 SLC16A7 SLC16A9 SLC17A8 SLC19A1 SLC19A2 SLC19A3 SLC1A4 SLC22A1 SLC22A2 SLC22A3 SLC22A4 SLC22A5 SLC22A7 SLC24A3 SLC25A1 SLC25A10 SLC25A17 SLC25A19 SLC25A20 SLC25A29 SLC25A30 SLC25A37 SLC25A45 SLC25A47 SLC2A2 SLC2A4 SLC2A4RG SLC30A10 SLC30A8 SLC33A1 SLC33A2 SLC34A1 SLC34A3 SLC36A2 SLC38A4 SLC39A4 SLC39A8 SLC43A1 SLC43A2 SLC43A3 SLC45A3 SLC47A1 SLC4A1 SLC4A10 SLC5A1 SLC5A10 SLC67A1 SLC6A13 SLC6A18 SLC6A4 SLC6A9 SLC7A11 SLC7A2 SLC7A5 SLC7A6 SLC7A7 SLC7A9 SLC9A4 SLC9B1 SLCO1A2 SLCO1B1 SMAD1 SMAD3 SMAD7 SMARCC1 SMC4 SMG5 SMG6 SMIM14 SMPD3 SND1 SNF8 SNX1 SNX10 SNX11 SNX13 SNX17 SNX22 SNX32 SNX8 SOAT2 SOD1 SOS2 SOX5 SOX6 SOX7 SOX8 SP1 SP4 SP5 SP8 SPATA20 SPATC1 SPC24 SPEG SPG7 SPMIP6 SPON1 SPRING1 SPRN SPRYD4 SPTBN1 SPTBN5 SPTY2D1 SREBF1 SRPK2 SRRT SSBP4 SSC4D SSR1 ST3GAL4 ST3GAL6 ST8SIA3 STAB1 STAC3 STAG1 STAP2 STARD10 STARD3 STARD3NL STAT1 STAT5A STK36 STMN3 STON1-GTF2A1L STRC STRN STX1B STYXL1 SUCLG2 SUFU SUGP1 SULF2 SULT2A1 SUMO1 SUN2 SUOX SV2A SVEP1 SWAP70 SYCE2 SYF2 SYN2 SYPL2 SYT12 SYVN1 TAF4 TAL1 TANGO6 TAOK2 TARS2 TASOR TBC1D13 TBC1D2B TBC1D4 TBCK TBKBP1 TBL1XR1 TCEA2 TCEA3 TCF12 TCF20 TCF4 TCF7L2 TCTN2 TDRD15 TECPR1 TEDC1 TEKT1 TENT5C TERT TESC TET2 TEX35 TF TFAP2B TFDP2 TFEB TFG TFPI TFR2 TGDS TGM2 TGOLN2 TH THADA THOP1 THPO THRAP3 THRB TIMD4 TIMM23 TLCD2 TM4SF5 TM6SF2 TMC4 TMC6 TMCC2 TMED6 TMEM101 TMEM106B TMEM11 TMEM116 TMEM147 TMEM151A TMEM161A TMEM163 TMEM170A TMEM171 TMEM175 TMEM176A TMEM176B TMEM212 TMEM219 TMEM233 TMEM236 TMEM258 TMEM63B TMEM87B TMEM97 TMIGD1 TMPRSS11E TMPRSS6 TNFAIP1 TNFAIP6 TNFAIP8 TNFRSF10B TNFRSF13B TNFRSF6B TNFSF10 TNFSF12-TNFSF13 TNFSF13 TNFSF13B TNKS2 TNPO1 TNRC6A TNRC6B TNS1 TOM1L2 TOMM22 TOMM40 TOMM40L TOP1 TOP3A TP53 TP53BP1 TP53I13 TP53INP1 TPH1 TPK1 TPM1 TPM3 TPRA1 TPRX2 TPX2 TRAF3 TRAFD1 TRAIP TRAK2 TRANK1 TRHR TRIB1 TRIM13 TRIM2 TRIM22 TRIM46 TRIM5 TRIM59 TRIM7 TRIP6 TRIT1 TRMT10A TRMT10B TRMU TRPS1 TSACC TSC22D2 TSNAXIP1 TSPAN9 TTBK2 TTC19 TTC27 TTC28 TTC39B TTLL4 TTN TUBD1 TVP23B TWF2 TXNDC11 TXNL4B TYK2 UAP1L1 UBALD1 UBAP1 UBAP2L UBASH3B UBC UBE2D3 UBE2K UBE2L3 UBE2L5 UBE2Q2 UBE2Z UBE3B UBE3C UBE4A UBP1 UCP3 UFSP1 UGT1A4 UGT2B15 UGT2B17 UHRF1 ULK3 ULK4 UMOD UNK UQCC1 UQCC5 UQCR10 UQCRH USO1 USP1 USP15 USP24 USP3 USP34 USP37 USP50 UVRAG VCAN VDR VEGFA VEGFB VIL1 VIM VKORC1 VKORC1L1 VLDLR VMP1 VPS11 VPS13D VPS39 VPS53 VTI1A VTN VWA8 WBP1L WBP2 WBP4 WDHD1 WDR20 WDR25 WDR72 WDR73 WDR81 WDR82 WFDC10A WFDC9 WIPI1 WNT6 WRN WSB1 WSCD2 XIRP1 XPO1 XRN1 XYLB YEATS4 YKT6 YLPM1 YOD1 YY1 ZAN ZBTB35 ZBTB38 ZBTB39 ZBTB42 ZBTB46 ZBTB7A ZC3H12C ZC3H4 ZC3HC1 ZCCHC2 ZCCHC24 ZCCHC4 ZCCHC8 ZDHHC18 ZDHHC6 ZFAND2A ZFAT ZFHX3 ZFP30 ZFP36L2 ZFP91 ZFPM1 ZFPM2 ZFYVE1 ZGPAT ZHX3 ZKSCAN5 ZMIZ1 ZMIZ2 ZNF142 ZNF251 ZNF280D ZNF318 ZNF329 ZNF335 ZNF366 ZNF408 ZNF436 ZNF500 ZNF507 ZNF512B ZNF540 ZNF579 ZNF592 ZNF607 ZNF609 ZNF641 ZNF646 ZNF652 ZNF655 ZNF664 ZNF69 ZNF800 ZNF865 ZNRF3 ZPBP2 ZPR1 ZRANB3 ZSWIM7
Column: 41588_2025_2355_MOESM4_ESM.xlsx-ST5-Unnamed_30

Paper: PMC12513840 (part 2 of 3)
